Paper: PMC13618357
Gene lists read by software from the paper's tables and supplementary files (Rummagene). Names were converted to human gene symbols, whatever the organism studied; row order is not kept.

Column: v1.xml-Table_7-Gene_symbol; v2.xml-Table_7-Gene_symbol
Genes (15): AKT1, AKT2, AKT3, BCL2, EGFR, ESR1, GRB2, HSP90AA1, HSP90AB1, MAPK1, PIK3CA, PIK3CB, PIK3CD, PTK2, SRC
